Paper: PMC11610944
Source: Rummagene, which extracts columns of genes from supplementary tables. Genes are given as human symbols even where the study used another organism, and not in the table's order.

Column: mmc1.docx-3-Mark
Genes (10): ATP5PF, F10, F11, F12, F2, F3, F5, F7, F8, F9
